Gene lists read by software from the paper's tables and supplementary files (Rummagene). Names were converted to human gene symbols, whatever the organism studied; row order is not kept.

Genes (10): ATP5PF, F10, F11, F12, F2, F3, F5, F7, F8, F9
Column: main.nxml--Function
Caption: of the analyzed functions. These values are computed over a span of 20 iterations. **Table 3**  Comparison outcomes of the suggested CRO algorithm with the other investigated algorithmsF1MeanStDF2F3F4F5F6F7F8F9F10F11F12

Paper: PMC10784144
